Source: Rummagene, which extracts columns of genes from supplementary tables. Genes are given as human symbols even where the study used another organism, and not in the table's order.

Genes (25): FTO, NEGR1, TMEM18, RPTOR, ZBTB10, RMC1, CADM2, ILRUN, CBLN1, BCDIN3D, NT5C2, AGBL4, ETV5, MC4R, CADM1, GNPDA2, ADCY3, EHBP1, HIP1, ZFP64, SEC16B, KCNK3, GNAT2, RASA2, MTCH2
Column: NIHMS70667-supplement-Supplementary_Table_1.xlsx-Sheet1-Unnamed_1
Caption: For all 28 SNPs, the greatest magnitude of association was with fat mass (see **Supplementary Table 1**)

Paper: PMC5382973
